Paper: PMC6359859
Source: Rummagene, which extracts columns of genes from supplementary tables. Genes are given as human symbols even where the study used another organism, and not in the table's order.

Column: 12885_2019_Article_5313.nxml--Gene
Caption: than 6 samples in the GENIE dataset and fewer than three in COSMIC (Table **5**)  List of highly recurrent GENIE variants (≥ 6 samples) that are underrepresented in COSMIC (< 3 samples)METERBB3CDKN2ASMOSMARCA4ERCC2FANCAFLT1FLT4IKZF1KDRPIK3CBAPCARID1AASXL1ATRXBRCA1CARD11ERBB4ERCC3FBXW7IGF1RKMT2DMYCPDCD1PDCD1LG2PIK3C2BPMS2RAF1ROS1SMAD4
Genes (31): APC ARID1A ASXL1 ATRX BRCA1 CARD11 CDKN2A ERBB3 ERBB4 ERCC2 ERCC3 FANCA FBXW7 FLT1 FLT4 IGF1R IKZF1 KDR KMT2D MET MYC PDCD1 PDCD1LG2 PIK3C2B PIK3CB PMS2 RAF1 ROS1 SMAD4 SMARCA4 SMO

Column: 12885_2019_5313_MOESM1_ESM.xlsx-Sheet1-gene
Caption: mutated genes. These include some unequivocal tumor suppressors accepted by many, such as TP53, RB**1**  Table S1. List of Genes in GENIE. -The file contains genes in GENIE with transcripts used both in GENIE and COSMIC. Each tumor suppressor gene is marked with evidences in Pubmed ID. This information was used to identify inactivating variants in tumor suppressor genes. (XLSX 34 kb)
Genes (542): ABL1 ABL2 ABRAXAS1 ACVR1 ACVR1B ADGRA2 AKT1 AKT2 AKT3 ALK ALOX12B AMER1 ANKRD11 APC AR ARAF ARFRP1 ARID1A ARID1B ARID2 ARID5B ASXL1 ASXL2 ATM ATR ATRX AURKA AURKB AXIN1 AXIN2 AXL B2M BAP1 BARD1 BBC3 BCL10 BCL2 BCL2L1 BCL2L11 BCL2L12 BCL2L2 BCL6 BCOR BCORL1 BIRC3 BLM BMPR1A BRAF BRCA1 BRCA2 BRD4 BRIP1 BTG1 BTK BUB1B CADM2 CALR CARD11 CASP8 CBFB CBL CBLB CCN6 CCND1 CCND2 CCND3 CCNE1 CD274 CD276 CD58 CD79A CD79B CDC73 CDH1 CDK1 CDK12 CDK2 CDK4 CDK5 CDK6 CDK8 CDK9 CDKN1A CDKN1B CDKN1C CDKN2A CDKN2B CDKN2C CEBPA CENPA CHD2 CHD4 CHEK1 CHEK2 CIC CIITA COP1 CREBBP CRKL CRLF2 CRTC1 CRTC2 CSF1R CSF3R CTCF CTLA4 CTNNA1 CTNNB1 CUL3 CUX1 CXCR4 CYLD DAXX DCUN1D1 DDB2 DDR2 DEPDC5 DICER1 DIS3 DMD DNAJB1 DNMT1 DNMT3A DNMT3B DOT1L E2F3 EED EGFL7 EGFR EIF1AX EIF4A2 EIF4E ELOC EMSY EP300 EPCAM EPHA3 EPHA5 EPHA7 EPHB1 ERBB2 ERBB3 ERBB4 ERCC2 ERCC3 ERCC4 ERCC5 ERG ERRFI1 ESR1 ETV1 ETV4 ETV5 ETV6 EWSR1 EXT1 EXT2 EZH2 FAM20A FANCA FANCC FANCD2 FANCE FANCF FANCG FANCL FAS FAT1 FBXW7 FGF10 FGF14 FGF19 FGF23 FGF3 FGF4 FGF6 FGFR1 FGFR2 FGFR3 FGFR4 FH FKBP9 FLCN FLT1 FLT3 FLT4 FOXA1 FOXL2 FOXO1 FOXP1 FRS2 FUBP1 FUS FYN GABRA6 GATA1 GATA2 GATA3 GATA4 GATA6 GID4 GLI1 GLI2 GLI3 GNA11 GNA13 GNAQ GNAS GPC3 GPS2 GREM1 GRIN2A GRM3 GSK3B GSTM5 H1-2 H2BC5 H3-3A H3-3B H3-4 H3-5 H3C1 H3C10 H3C11 H3C12 H3C13 H3C2 H3C3 H3C4 H3C6 H3C7 H3C8 HGF HLA-A HNF1A HOXB13 HRAS HSD3B1 HSP90AA1 ICOSLG ID3 IDH1 IDH2 IFNGR1 IGF1 IGF1R IGF2 IKBKE IKZF1 IKZF3 IL10 IL7R INHA INHBA INPP4A INPP4B INSIG1 INSR INSRR IRF2 IRF4 IRS1 IRS2 JAK1 JAK2 JAK3 JUN KAT6A KCNIP1 KCNK12 KDM5A KDM5C KDM6A KDM6B KDR KEAP1 KEL KIT KLF4 KLHL6 KMT2A KMT2C KMT2D KRAS LATS1 LATS2 LMO1 LMO2 LMO3 LRP1B LYN LZTR1 MAGI2 MALT1 MAP2K1 MAP2K2 MAP2K4 MAP3K1 MAP3K13 MAPK1 MAPK3 MAX MCL1 MDC1 MDM2 MDM4 MECOM MED12 MEF2B MEN1 MET MGA MITF MLH1 MPL MRE11 MSH2 MSH6 MST1 MST1R MTOR MUTYH MYB MYBL1 MYC MYCL MYCN MYD88 MYOD1 NBN NCOA3 NCOR1 NEGR1 NF1 NF2 NFE2L2 NFKBIA NFKBIZ NKX2-1 NKX3-1 NOTCH1 NOTCH2 NOTCH3 NOTCH4 NPM1 NPRL2 NPRL3 NRAS NSD1 NTRK1 NTRK2 NTRK3 NUP93 PAK1 PAK3 PAK5 PALB2 PARP1 PAX5 PBRM1 PDCD1 PDCD1LG2 PDGFRA PDGFRB PDK1 PDPK1 PGR PHF6 PHOX2B PIK3C2B PIK3C2G PIK3C3 PIK3CA PIK3CB PIK3CD PIK3CG PIK3R1 PIK3R2 PIK3R3 PIM1 PLCG2 PLK2 PMAIP1 PMS1 PMS2 PNRC1 POLD1 POLE PPM1D PPP2R1A PPP6C PRAME PRDM1 PREX2 PRF1 PRKAR1A PRKCI PRKCZ PRKDC PRKN PRPF40B PRPF8 PRSS8 PSMD13 PTCH1 PTEN PTK2 PTPN11 PTPRD PTPRS PTPRT QKI RAB35 RAC1 RACK1 RAD21 RAD50 RAD51 RAD51B RAD51C RAD51D RAD52 RAD54L RAF1 RANBP2 RARA RASA1 RB1 RBL2 RBM10 RECQL4 REL RET RHEB RHOA RHPN2 RICTOR RIT1 RNF43 ROS1 RPL26 RPS6KA4 RPS6KB2 RPTOR RUNX1 RUNX1T1 RYBP SBDS SDCCAG8 SDHA SDHAF2 SDHB SDHC SDHD SETBP1 SETD2 SF1 SF3B1 SH2B2 SH2B3 SH2D1A SHQ1 SLIT2 SLITRK6 SMAD2 SMAD3 SMAD4 SMARCA4 SMARCB1 SMARCD1 SMC1A SMC3 SMO SNCAIP SOCS1 SOX10 SOX17 SOX2 SOX9 SPEN SPOP SPTA1 SQSTM1 SRC SRSF2 STAG1 STAG2 STAT3 STAT4 STAT5A STAT5B STAT6 STK11 STK40 SUFU SUZ12 SYK SYNE1 TAF1 TBX3 TCF3 TCF7L1 TCF7L2 TENT5C TERT TET1 TET2 TGFBR1 TGFBR2 TLR4 TMEM127 TMPRSS2 TNFAIP3 TNFRSF14 TOP1 TOP2A TP53 TP63 TRAF2 TRAF7 TSC1 TSC2 TSHR U2AF1 VEGFA VHL VTCN1 WRN WT1 XIAP XPA XPC XPO1 XRCC2 YAP1 YES1 ZBTB2 ZFHX3 ZNF217 ZNF703 ZNF708 ZRSR2

Column: 12885_2019_5313_MOESM2_ESM.xlsx-supplementary_2_filtered-gene
Caption: in COSMIC, we found 730 recurrent variants unique to GENIE. These variants appear in 193**2**  Table S2. Variants recurring more than 3 times in GENIE samples only. Variants are ordered by the recurrence counts in GENIE. For each variant, AA change and CDS change are shown with COSMIC and GENIE sample counts. Z-value was computed for each variant using ExAC information (ExAC_AC, ExAC_AN, sample number). The table also contains sample IDs and cancer types for each variant. (XLSX 83 kb)
Genes (221): ABL1 AKT1 AKT2 AKT3 ALK ALOX12B APC AR ARAF ARID1A ARID1B ARID2 ARID5B ASXL1 ASXL2 ATM ATR ATRX AURKA AXIN2 AXL BAP1 BCL2L1 BCL6 BCOR BLM BRAF BRCA1 BRCA2 BRD4 CARD11 CBL CCND1 CD274 CDC73 CDH1 CDK4 CDK6 CDK8 CDKN1A CDKN1B CDKN2A CDKN2C CEBPA CHEK2 CREBBP CRKL CSF1R CTNNB1 CUX1 CXCR4 DDR2 DICER1 DIS3 DNMT3A EGFR EIF1AX EP300 EPHA3 EPHA5 EPHA7 EPHB1 ERBB2 ERBB3 ERBB4 ERCC2 ERCC3 ERCC4 ERCC5 ESR1 ETV1 ETV6 FANCA FANCC FANCE FBXW7 FGFR1 FGFR2 FGFR3 FGFR4 FH FKBP9 FLCN FLT1 FLT3 FLT4 FOXA1 GATA3 GLI1 GLI2 GLI3 GNAQ GNAS GRIN2A H3-5 H3C2 HNF1A IDH1 IDH2 IGF1R IKZF1 IL7R INHBA JAK1 JAK2 JAK3 KDM5C KDM6B KDR KEAP1 KIT KMT2A KMT2C KMT2D KRAS LMO1 MAP2K1 MAP2K4 MAP3K1 MAP3K13 MAPK1 MAX MED12 MEF2B MEN1 MET MITF MLH1 MPL MSH2 MSH6 MTOR MUTYH MYBL1 MYC MYCN NBN NEGR1 NF1 NFE2L2 NFKBIA NOTCH1 NOTCH2 NOTCH3 NOTCH4 NSD1 NTRK1 NTRK2 NTRK3 PAK5 PALB2 PAX5 PBRM1 PDCD1 PDCD1LG2 PDGFRA PDGFRB PHOX2B PIK3C2B PIK3CA PIK3CB PIK3CD PIK3CG PIK3R1 PIK3R2 PIM1 PMS1 PMS2 PRDM1 PRKDC PRKN PTCH1 PTEN PTPN11 PTPRD PTPRS RAC1 RAD50 RAF1 RARA RB1 RECQL4 RET RHEB RHOA ROS1 RPS6KA4 RUNX1 SDHA SDHAF2 SDHC SETBP1 SETD2 SF1 SF3B1 SH2B3 SLITRK6 SMAD3 SMAD4 SMARCA4 SMARCB1 SMO SOX17 SOX9 SPEN SPOP STAT3 STK11 TCF3 TCF7L2 TENT5C TERT TET2 TLR4 TNFAIP3 TP53 TSC1 TSC2 VHL XPO1 ZRSR2

Column: 12885_2019_5313_MOESM3_ESM.xlsx-supplementary_3_filtered-gene
Caption: appearing in at least three GENIE samples and not reported in COSMIC, we found 7**3**  Table S3. Variants recurring more than 3 times in GENIE and COSMIC samples combined. Variants are ordered by the combined recurrence counts in GENIE and COSMIC. . For each variant, AA change and CDS change are shown with COSMIC and GENIE sample counts. Z-value was computed for each variant using ExAC information (ExAC_AC, ExAC_AN, sample number). The table also contains sample IDs and cancer types from both GENIE and COSMIC. (XLSX 287 kb)
Genes (405): ABL1 ACVR1B AKT1 AKT2 AKT3 ALK ALOX12B AMER1 ANKRD11 APC AR ARAF ARID1A ARID1B ARID2 ARID5B ASXL1 ASXL2 ATM ATR ATRX AURKA AURKB AXIN1 AXIN2 AXL BAP1 BCL2 BCL2L1 BCL2L12 BCL6 BCOR BCORL1 BIRC3 BLM BMPR1A BRAF BRCA1 BRCA2 BRD4 BRIP1 BUB1B CADM2 CARD11 CASP8 CBL CBLB CCND1 CCND2 CCND3 CCNE1 CD274 CD58 CD79B CDC73 CDH1 CDK12 CDK2 CDK4 CDK6 CDK8 CDKN1A CDKN1B CDKN2A CDKN2B CDKN2C CEBPA CHD4 CHEK1 CHEK2 CIC CREBBP CRKL CRTC1 CRTC2 CSF1R CSF3R CTCF CTNNB1 CUL3 CUX1 CXCR4 CYLD DAXX DDR2 DEPDC5 DICER1 DIS3 DMD DNMT1 DNMT3A DNMT3B DOT1L E2F3 EED EGFR EIF1AX EP300 EPHA3 EPHA5 EPHA7 EPHB1 ERBB2 ERBB3 ERBB4 ERCC2 ERCC3 ERCC4 ERCC5 ERRFI1 ESR1 ETV1 ETV5 ETV6 EWSR1 EXT1 EXT2 EZH2 FANCA FANCC FANCD2 FANCE FANCF FAS FAT1 FBXW7 FGF3 FGF6 FGFR1 FGFR2 FGFR3 FGFR4 FH FKBP9 FLCN FLT1 FLT3 FLT4 FOXA1 FOXO1 FOXP1 FUBP1 FUS FYN GATA1 GATA2 GATA3 GATA4 GATA6 GLI1 GLI2 GLI3 GNA11 GNAQ GNAS GRIN2A GRM3 GSK3B GSTM5 H1-2 H2BC5 H3-3B H3-4 H3-5 H3C10 H3C2 H3C3 HGF HNF1A HRAS IDH1 IDH2 IGF1 IGF1R IGF2 IKZF1 IKZF3 IL7R INHBA INPP4A INPP4B IRF2 IRS1 IRS2 JAK1 JAK2 JAK3 KCNIP1 KDM5A KDM5C KDM6A KDM6B KDR KEAP1 KEL KIT KMT2A KMT2C KMT2D KRAS LATS2 LMO1 LMO2 LRP1B LYN LZTR1 MAGI2 MAP2K1 MAP2K2 MAP2K4 MAP3K1 MAP3K13 MAPK1 MAX MCL1 MDC1 MDM4 MECOM MED12 MEF2B MEN1 MET MITF MLH1 MPL MRE11 MSH2 MSH6 MTOR MUTYH MYBL1 MYC MYCN MYD88 MYOD1 NBN NCOA3 NCOR1 NEGR1 NF1 NF2 NFE2L2 NFKBIA NOTCH1 NOTCH2 NOTCH3 NOTCH4 NPRL2 NRAS NSD1 NTRK1 NTRK2 NTRK3 NUP93 PAK1 PAK3 PAK5 PALB2 PARP1 PAX5 PBRM1 PDCD1 PDCD1LG2 PDGFRA PDGFRB PDK1 PGR PHF6 PHOX2B PIK3C2B PIK3C2G PIK3CA PIK3CB PIK3CD PIK3CG PIK3R1 PIK3R2 PIK3R3 PIM1 PLCG2 PLK2 PMS1 PMS2 POLD1 POLE PPM1D PPP2R1A PPP6C PRAME PRDM1 PREX2 PRF1 PRKAR1A PRKCI PRKDC PRKN PRPF40B PRPF8 PTCH1 PTEN PTPN11 PTPRD PTPRS PTPRT RAC1 RAD21 RAD50 RAD51B RAD52 RAF1 RANBP2 RARA RASA1 RB1 RBL2 RBM10 RECQL4 REL RET RHEB RHOA RHPN2 RICTOR RIT1 RNF43 ROS1 RPS6KA4 RPS6KB2 RPTOR RUNX1 RUNX1T1 SDHA SDHAF2 SDHB SDHC SETBP1 SETD2 SF1 SF3B1 SH2B3 SH2D1A SHQ1 SLIT2 SLITRK6 SMAD2 SMAD3 SMAD4 SMARCA4 SMARCB1 SMC1A SMC3 SMO SNCAIP SOCS1 SOX10 SOX17 SOX2 SOX9 SPEN SPOP SPTA1 SQSTM1 SRC SRSF2 STAG1 STAG2 STAT3 STAT5B STAT6 STK11 SUFU SUZ12 SYK TBX3 TCF3 TCF7L1 TCF7L2 TENT5C TERT TET2 TGFBR1 TGFBR2 TLR4 TMPRSS2 TNFAIP3 TOP1 TP53 TP63 TRAF7 TSC1 TSC2 TSHR U2AF1 VEGFA VHL VTCN1 WT1 XPA XPC XPO1 YAP1 ZFHX3 ZNF217 ZNF708 ZRSR2
